Paper: PMC6990539
Source: Rummagene, which extracts columns of genes from supplementary tables. Genes are given as human symbols even where the study used another organism, and not in the table's order.

Column: 13023_2020_Article_1297.nxml--Associated_nuclear_genes
Caption: LS related genes described so far, being the largest mitochondrial complex involved in ETC [**2**]  Nuclear genes involved in other mitochondrial functions causing Leigh and Leigh-like syndromeFBXL4, POLG, POLG2, SUCLA2, SUCLG1, TWNK, SLC25A4, MPV17GTPBP3, TRMU, EARS2, FARS2, IARS2, GFM1, GFM2, LRPPRC,TACO1, MTFMT, C12Orf65, MRPS34, MRPS39 (PTCD3), NARS2, TSFMSLC25A46, DNM1L, MFN2, RRM2BSLC25A19SERAC1ETHE1CLPB, SPG7PNPT1ADAR, RNASEH1RANBP2NUP62SLC39A8
Genes (7): PNPT1, NUP62, SERAC1, ETHE1, RANBP2, SLC25A19, SLC39A8
